Gene lists read by software from the paper's tables and supplementary files (Rummagene). Names were converted to human gene symbols, whatever the organism studied; row order is not kept.

Genes (12): SUPT20H, ID1, C6, C5, C12orf57, C9, PLAC8, C7, C3, C4A, BBS9, C2
Column: jiad057_supplementary_data.pdf-4-Unnamed_0
Caption: triple vaccinated with mRNA-based vaccines, and the third group included twice-vaccinated and COVID-19–convalescent participants (**Supplementary Tables 1–3**)  Click here for additional data file

Paper: PMC10345468
